Paper: PMC11440204
Gene lists read by software from the paper's tables and supplementary files (Rummagene). Names were converted to human gene symbols, whatever the organism studied; row order is not kept.

Column: jitc-12-9-s001.pdf-13-Unnamed_0
Genes (5): FOXP3 CD8A HMBS CD4 CD68

Column: jitc-12-9-s001.pdf-13-CD68
Genes (5): CD68 CD274 FOXP3 CD8A CD4
